Paper: PMC11084078
Source: Rummagene, which extracts columns of genes from supplementary tables. Genes are given as human symbols even where the study used another organism, and not in the table's order.

Column: 12917_2024_Article_4067.nxml-Table_2-Target_genes
Genes (25): AREG, AXIN1, AXIN2, BIRC2, BIRC3, BIRC5, CCND2, CCND3, GAPDH, GLI2, ITGB2, LATS1, LATS2, MOB1A, MOB1B, MYC, NKD1, SAV1, SMAD7, SNAI2, SOX2, STK3, TEAD1, TEAD3, YAP1
